Gene lists read by software from the paper's tables and supplementary files (Rummagene). Names were converted to human gene symbols, whatever the organism studied; row order is not kept.

Genes (22): COMT, HTR1A, HTR1B, HTR1D, HTR1F, HTR2A, HTR2B, HTR2C, HTR3A, HTR3B, HTR3C, HTR3D, HTR3E, HTR4, HTR5A, HTR6, HTR7, MAOA, MAOB, SLC6A4, TPH1, TPH2
Column: pone.0058717.s001.doc-0-Gene; pone.0058717.s002.doc-0-Gene
Caption: humans [58]. Details about these genes and the selected loci can be found in **Table S1**  Detailed information of the loci used in this study. (DOC)  Click here for additional data file

Paper: PMC3598805
